Paper: PMC13781776 (part 1 of 3)
Source: Rummagene, which extracts columns of genes from supplementary tables. Genes are given as human symbols even where the study used another organism, and not in the table's order.

Column: 41598_2026_64286_MOESM1_ESM.xlsx-231BR-Unnamed_2
Genes (1504): H2AC11, PHB2, IDH1, AKR7A2, STOM, SSRP1, VPS35, EMC7, MRPS34, SRC, AKR1B1, FARSA, TOMM6, FAM3C, DDT, ABCC1, ATP6V1B2, EPHA2, APEH, MMP14, CCT7, CNNM4, SEPTIN9, DARS1, PLD3, CALM3, TMEM94, TXN, MAN2A1, FLOT2, PABPC1, SERINC1, OCLN, PEPD, UBE2V1, RPN1, LDHB, DERL1, H3C1, CNP, S100A11, SUCLA2, PCMT1, CCDC47, ANP32A, LNPEP, PSMD4, VCP, TM9SF4, STT3B, IAH1, NDUFV1, PNPT1, KPNA2, NDUFA13, VARS1, CAV2, ERMP1, H1-4, C1QBP, RPL3, IDI1, OXSR1, COPG1, ATP5PF, SLC7A5, SMPD4, DNAJB6, RDX, ALDH7A1, NCEH1, NAMPT, IDH3A, LMNB2, CD82, RPS4X, ARCN1, PIEZO1, PROM2, COX6C, ENO2, DPYSL2, ATP6V1A, DPP3, ATP2B4, MYH14, NDUFA5, NDUFA9, ANXA3, EIF3B, RALB, HNRNPA2B1, EPCAM, GNAI3, ACTG1, PLBD2, TAPBP, RAB5B, NUCLEOLIN, DIABLO, ESYT1, RHOD, WDR77, CHMP1B, YWHAZ, GARS1, GNPNAT1, OPA1, SSBP1, AIMP2, NDUFAF2, CYB5A, COX5B, DNAJB11, CDC42, AFG3L2, PSMB3, AGPS, CALU, LCP1, TNIP1, GGT1, ADH5, RAB25, GOLGA7, SPAG9, ATP1A1, PYGB, NPC1, MRPL10, PGK1, DDB1, SURF4, SOD1, XPNPEP1, DCD, VANGL1, PRKACA, CYB5B, CAT, HABP2, PSMA6, SLC5A6, IDH2, MLEC, CANX, EIF5, FN1, ETF1, RAB35, CKMT1A, PITPNB, HBD, ATP6V1G1, RPS2, P4HB, CFL1, SLC25A5, PRDX1, MTPAP, SFXN3, CAMK2D, ERBIN, CDK1, SEC63, ARL1, PSMB6, CLPTM1, SPPL2A, HSDL2, HNRNPU, GRPEL1, PGD, PSMB10, MSN, STX8, PPP1CB, ITGA5, LTF, GNAS, UQCRB, TPI1, GLRX5, PACSIN3, PPP4C, FMNL2, ATP5F1A, GNS, TSPAN8, NIT2, RPN2, HACD3, AHNAK, LAMA5, FH, DLG1, FKBP3, DPM3, TOP1, RAD23B, FTH1, SPR, REXO2, PSMA7, SLC39A10, NSDHL, PSMA1, YWHAQ, COLGALT1, SLC30A1, NDUFS5, AFP, UQCRH, SAR1A, SOD2, ACAD9, MRPL1, CS, ERBB2, RAB13, GNPDA1, SRSF1, ATP2A2, ATP1A2, CD63, TOMM22, RAP2B, H2AX, OCIAD2, ERO1A, PSMC5, LRRC59, ACADVL, MTOR, ACAA1, MYDGF, CD9, COX4I1, PSMD11, GLG1, ANXA1, H2BC11, PSMB2, GLOD4, DSTN, ERP44, F11R, CSNK2B, TFAM, TMED9, HSPA1L, SCP2, FAF2, TSPAN13, DERA, PPP1CA, ADAM9, TAGLN2, FLNB, SEC11A, TM9SF3, DMD, RAP2C, CXADR, PAICS, IGF2BP2, OAT, CDH1, ANXA6, EIF4B, PRMT5, CTNNA1, FBP2, PRKCSH, HLA-A, ADRM1, RPL4, FUT8, GMFB, H3-7, PSMD8, SERPINH1, MT-ATP6, S100A6, GFPT1, HNRNPA0, APP, PDHA1, PSMB1, HLA-B, S100A16, COTL1, SARS1, GPS1, CCT8, BID, PYGL, ADSS2, EDIL3, ACTR1A, SCAMP3, EZR, PSPH, MDH2, DNPEP, RPS19, CD151, SIGMAR1, EPHX1, ACTC1, PIGK, YARS1, THEM6, MAT2B, ALCAM, BST2, PPIF, MYO6, RPS5, ALDH1B1, VCL, ACLY, ARPC4, PCNA, YWHAB, FERMT2, RAP1B, STK10, TM9SF2, SRP72, RTCB, DNAH9, TMEM106B, PSMC4, RPL23, HSPH1, FAM234A, CNPY2, ATP1B1, RPS27A, ABCC3, GAPDH, MRPL13, AP2M1, MCCC2, ARPC5L, PRPSAP2, COX6B1, YKT6, AIMP1, PCYOX1, SACM1L, EHD1, BLMH, PDP1, TKT, HSPD1, ATP6V0D1, H2AZ1, ACSL3, LDLR, ITGA3, SULT1A1, ACO2, FLNC, DDX3X, RPLP2, ERAP1, BAG3, SCAMP2, ILF2, MRPS31, ATAD3A, PDHX, ALDOA, VIM, TUBA4A, HLA-C, ICAM1, NUDT5, ATP6V1E1, NDUFB11, ANXA2, MAN2B1, CLIC1, VAPA, STC2, PTPRE, RPS13, PDIA4, MYG1, PSMD12, RAB5C, LMNA, CALB2, TRAP1, PKM, RPS11, CAPZB, POTEI, NAP1L4, NDUFS3, BKGD, ATP6V1B1, SLC3A2, PDIA3, SYNCRIP, PPP1CC, SEC24C, OGDH, UBE2K, HSD17B4, LARS1, GGT5, NSF, MDH1, CYFIP1, HGS, BAX, SERPINF1, PSMC6, CHMP2A, ALB, RPS6, RAB7A, GLS, PLCB3, FADS2, SLC44A2, SLC35B2, DHCR24, NHERF2, EEF1E1, EMC1, CD44, RETSAT, B2M, TMX1, ATP6AP1, EIF4A1, EVI2B, KIF23, CPD, ITGB4, GLMN, TXNRD1, RAB1B, CORO1C, ITGA1, PLG, PPA1, SQOR, SLC9A1, C3, HNRNPR, PC, MAP1LC3B2, NARS1, TNIK, PGK2, NECTIN2, FKBP1A, TIMM8A, CAB39, PIGT, ALDH3A2, AHSG, AK3, PIP4P1, PTBP1, LIN7A, UQCRFS1, LMNB1, ABHD12, RPS9, RALA, RPL13A, GPC1, VTA1, DECR1, EIF2B1, TOR1AIP1, MAT2A, TMED10, NUCB1, ASNS, NAPA, APLP2, SFN, DDAH2, RAB10, RAN, KPNB1, SRPRB, AP1B1, ARPC1A, OLA1, DHCR7, TFG, EIF2S3, PAFAH1B3, DDX5, TMED4, CKB, PSMB8, FMNL1, MYO1B, TMEM43, LOXL2, ACE, CDCP1, TSPAN14, DRG1, PRDX2, PLAT, PARK7, POR, CAD, PGLS, SF3B3, UQCRC1, GPC6, IMMT, STAM, IGF1R, MAPRE1, ECI1, IARS1, ANXA4, CIB1, SEC23A, BRK1, COXFA4L3, PDLIM1, CAND1, ISOC1, EFHD2, TIMM9, HPRT1, CHMP3, AP1M1, MRPL3, DDX17, ANXA5, CAPRIN1, TSPAN15, NDUFB9, ECHS1, PBDC1, SLK, SLC6A14, SERPINB8, FASN, EMP3, ALDH9A1, GNAI2, MCAM, MZB1, TUBB4B, CCT5, RPSA, CLTA, PLXNB2, RPL10A, TMEM109, CLIC5, SFXN1, RPL19, PSMA4, LRRC20, HSPE1, LRRC8E, GPD2, GOT1, ACTN1, PCBP1, EIF4G1, QSOX1, CAPN2, DDX19B, PLOD3, PTCD3, ATP1B3, TMTC3, PCK2, SDC4, GET3, NACA, PLIN3, GNG12, CASK, YWHAG, HTATIP2, FSCN1, QARS1, HSPA9, GOT2, PFDN2, KCTD12, MPDU1, VBP1, GNG10, FKBP4, LGALS3, RPS16, NIBAN2, RPS14, COPE, PTPA, PADI2, THBS1, RPL9, DYNC1H1, MBOAT7, ENPP1, USP5, F2, PFDN6, NCSTN, ALDOC, H1-2, SHMT2, HACL2, AP2A1, PPP3CA, SUCLG1, CERS2, DNAJC5, AGR2, MARS1, ATIC, SLC39A14, EIF3D, SYNGR2, GPI, RACGAP1, VAMP8, TALDO1, TMED1, RTRAF, SPINT2, HTRA1, ITGAV, TXNDC5, RAB5A, HEBP2, SUPT16H, ABI1, HEXA, PTPRA, RPL22, IMPDH2, EIF3K, FTL, UBE2L3, HLA-DRA, HFE, NDUFA12, EEF1A2, ATP5ME, PHGDH, NRP1, CDC37, TMED5, SPANXB1, LTA4H, GNA15, SNRPD2, UBL3, VAMP7, SUB1, PRSS23, GPRC5A, RANGAP1, CAPZA2, NUP210, NANS, P3H1, VDAC1, TSN, RPS12, SPTLC1, COPS3, MPZL1, VASP, PSAP, SSR4, SLC25A1, SLC38A1, TNFRSF10B, HMGA1, CD274, ASS1, IPO7, APOO, SEPTIN11, CCN2, PLOD1, GSR, HSD17B11, TOMM5, TPP2, NUTF2, SLC6A6, IARS2, MTDH, ARPC2, DYSF, NDUFS1, PSMD3, GANAB, ANXA11, FABP5, RPL27, SLC16A3, SYPL1, STXBP3, ZDHHC5, PDCD6IP, SRI, NDUFC2, NCAM2, F3, CYB5R3, COL4A2, NDUFB10, TGFBR2, PLS3, ELOB, GLUD1, SLC1A4, SDCBP, COPA, YES1, ANTXR2, MCCC1, BANF1, DDAH1, PRKDC, ATP5F1D, STMN1, TBCA, ALDH16A1, ARPC5, PFKP, UROD, PRKAR2A, SRP68, NOMO1, ECH1, SCARB2, HSP90AB1, CD55, GC, ATP5F1C, SEPTIN2, GBA1, ERGIC3, ALG8, DNM2, NDRG3, RPS17, DSG2, TMED2, PPP2CA, CAPNS1, TMEM165, NDUFS2, ARF6, SEPTIN7, RPS3, ITGA2, TACSTD2, IGFBP7, RAB11B, F10, SEC61A1, CLIC6, PLAUR, S100A13, EEF2, APMAP, IPO5, PSMC3, S100P, NT5DC3, MANF, RAB21, STT3A, TPT1, EEF1D, IST1, RPL12, UQCR10, TUBA8, TAP1, CSNK2A1, ATP5PB, HNRNPF, ESYT2, H2BC12, GBE1, SH3BGRL3, SETSIP, PSME2, GNB2, CORO1B, CHMP4A, DHRS7, MYO18A, UGGT1, GSTO1, PRTFDC1, MYH9, DBN1, NCKAP1, DUT, KARS1, PRDX4, HSPA4, CELSR1, CHMP1A, SLC38A2, TSPAN6, PDCD10, MANBA, EXOSC4, HSP90B1, RHOC, UFM1, PHB1, PGM1, RHOB, ACTN3, LRPPRC, TWF1, PCBP2, STRAP, GNG5, ATP8B1, SKP1, SPTLC2, PSMA5, SNRPB, MFGE8, GSN, NUDC, RPS3A, GRB2, CELSR2, RAB14, OTUB1, ATP5MG, SLC5A3, YWHAE, G3BP2, TPM4, RPL10, MYL6, HEXB, PVR, PLEC, PAK2, TUFM, PRDX3, PLS1, SLC25A3, MRPL50, SNRPD3, SDHA, PI4K2A, ERLIN1, SNTB2, HSP90AA1, DDX39B, PLXNA1, SLC2A1, FARSB, RPL11, RPS10, ATP6AP2, STEAP3, CD46, APOD, ITPR3, HK2, EIF3CL, EIF3F, FARP1, CD47, EIF3I, PDIA6, SLC1A5, PLP2, ARL8B, RAB31, ACOX3, MAP1B, CKAP4, RPL7A, ACTB, PGP, LACTB, CD59, CSRP1, GGCT, RPL14, SERPINC1, LSS, APRT, PACSIN2, SH3BGRL, MRPL49, HYOU1, PTK7, DBI, PAFAH1B1, CPNE1, BCAM, CCDC90B, AK4, MESD, SERPINE1, LRRC8A, RPL15, PTGES, HNRNPA3, TPD52, RPS8, PSMD14, SLC25A4, COX7A2, RAB22A, CNPY3, WBP2, RAB27B, SLC7A1, PFN1, HM13, EPHB3, TUBB8, BLVRB, SQSTM1, TIMM44, CAPG, RACK1, GNAQ, LRP10, CACYBP, TPM1, EEF1B2, CCT3, GLB1, SRM, CYP51A1, RPS26, HSD17B10, HMOX2, TMEM205, AHCYL1, ATP5F1B, ADSL, HNRNPM, TARS1, SPANXD, SERPINB1, RPL24, FDPS, COPB2, NRAS, HNRNPH1, DLD, ERP29, GLRX3, SLC19A1, ZMPSTE24, HSPA5, ABCF1, SCRN1, HSPB1, MTHFD1L, LAMP2, PLSCR1, LMAN2, XRCC6, DLST, TPR, ENDOD1, PRXL2A, GCN1, DAD1, IVD, ST13, RPL32, KIF5B, XRCC5, MYOF, SPCS2, TSG101, RPL18, MARCKSL1, NPM1, RPLP1, RER1, CTNNB1, GNA11, SERBP1, CISD2, EIF2B5, CAVIN1, DYNC1LI1, MYL12B, TCP1, EMC2, CRABP2, ILF3, DSP, LDHA, TMEM33, FLNA, PSMB9, SLC25A10, ATP5PD, TWF2, S100A10, MICOS10, ERG28, SORD, G6PD, ATP5PO, GRSF1, RPL23A, SLC39A6, SMS, SCARB1, HSDL1, HSPA1B, TPD52L2, HCK, PSMC1, VPS4B, UCHL3, PGAM1, AKR1A1, SLC25A6, FZD2, ATP2B1, COL5A1, ARPC1B, CHP1, ADGRE5, A2M, RCN1, ACAT2, CALR, UBR4, PRPS1L1, HADHA, GNA13, ADAM15, IKBIP, DDOST, PSMD2, RUVBL1, MVP, MYO1D, MYH10, PMPCB, AARS1, TMEM63A, EIF5A, ABCC5, MTCH2, COL18A1, CAPS, RPL27A, MYL6B, EEF1A1, SEC23B, TIMP3, PEX14, YWHAH, SPTAN1, ARL6IP5, ITGA6, UQCRC2, ERGIC1, ERLIN2, COPZ1, BSG, H1-0, PSAT1, SUN1, TECR, HSPA8, LAMP1, RPL18A, BCAP31, CD58, LASP1, EHD4, RAB34, NT5E, GDI2, COPB1, UAP1, ITGB1, XPO1, COPS8, ABCD3, RPL28, RRAS2, DHRS2, LRRC8C, MST1R, TMSB4X, ERH, GLO1, NDRG1, HEBP1, MT-CO2, CDC50A, TOMM34, RHBDF2, LBR, HLA-DRB5, DNAJC9, COPS5, PDLIM5, ACTN4, NME1, DIAPH1, PRKCA, NDUFA6, ATP5MF, CYRIB, EMD, CYCS, CSE1L, PLSCR3, PEF1, APOH, PSMA3, CPPED1, RFTN1, DEFA1, PSMD6, DNAJC13, SCAMP4, EIF3E, SSR1, CBR1, SLC30A7, PPIC, PRAF2, MRPL12, DCTN1, NPTN, CD74, COMT, GLRX, BRI3BP, HINT1, VAT1, CNDP2, TOMM40, AGRN, ITGB5, CD81, CAPN1, CPT1A, SLC29A1, NDUFB1, LAMTOR5, PSMC2, GSTP1, ALDH2, HNRNPK, STOML2, LAP3, PIGS, RPL35A, CHMP4B, CLIC4, RABAC1, GNB1, HADH, PSMB7, SLC2A14, MELTF, CLTB, RTN4, RHOA, TMX3, OS9, WARS1, EPRS1, DCTN2, LAMB1, CEMIP2, RTN3, ITGB6, GART, CCT2, CTSD, RCN2, LGALS1, IMPDH1, NPC2, RARS1, NCLN, UBA1, ITIH2, PYCR2, SLC17A5, YBX1, PEBP1, TUBB6, CARS1, CAVIN2, ENO1, CTH, RAB23, SPTBN1, RAC1, CFL2, COPS4, M6PR, TRIM25, GNAI1, NDUFB4, RALY, TPBG, TUBA1A, TIMM50, SDC1, ARHGDIA, SLC25A11, RAB18, DCXR, RPS18, FIS1, GCA, WDR1, PDK3, P4HA1, IGSF8, AHCY, PNP, VDAC2, CCN1, GABARAPL2, PPA2, TGM2, CTNND1, ECI2, HADHB, DCTN3, CLDND1, TXNDC17, PTPRJ, MAGED2, PLOD2, DNAJB1, RPL6, RDH11, FLOT1, BCAT2, STX4, PTGFRN, PSEN1, RNH1, RUVBL2, ATP6V0A1, EIF3M, BROX, DDX21, CAPZA1, CD276, LIN7C, STX3, STK26, HK1, RPL8, PFKL, THBD, KRAS, VPS29, SND1, RSU1, TPM3, RAB8A, CNN3, CSTB, TM9SF1, EIF3A, PSMD7, RAB8B, TK1, RPS7, ACAT1, LSR, GALNT3, LLGL2, ECE1, COX5A, ANO6, CHMP5, SEC22B, PSMD5, PAFAH1B2, COMMD10, RHOG, ACTR2, RPS20, NOTCH2, ACOT9, NIBAN1, CLTC, RAB6A, PPIA, MACROH2A1, PM20D2, PPP3R1, IGSF3, PRC1, EIF3L, UGDH, SPCS3, SNAP23, HYCC1, STX7, PODXL, SLC75A1, BNIP3, CPNE8, PPP2R1A, TNPO1, LAMC1, BASP1, TGOLN2, ARF3, DNAJA1, PPIB, PICALM, BAG2, GSS, CAV1, TXNL1, ENOPH1, DYNC1I2, AKR1C3, RPL31, NME2, CST4, RPL30, FKBP2, HNRNPA1, SCRIB, ENG, DARS2, PSME3, GALNT2, TIMM13, EHD2, RRAS, STIP1, EEA1, RAB3D, DPM1, RBBP4, GNB4, NDUFB3, H4C1, RPL13, PSMB4, CCT4, HPCAL1, NNT, TCN1, HNRNPH3, IGF2R, DPP7, NAP1L1, PSMB5, ARPC3, PRMT1, TMBIM1, PA2G4, TRIP10, ATL3, SLC7A6, CDS2, AP2B1, GSDME, IQGAP1, RAC2, CPOX, MBLAC2, RP2, CAP1, PRDX5, GSTM3, APOE, HARS1, EEF1G, ABHD10, RPL7, SAMM50, MOGS, APOM, CPNE3, TLN1, ACSL4, LPCAT1, ARF4, NUCB2, GNG7, TAX1BP3, UBE2N, TUBB, BLVRA, HNRNPC, MYO1C, NONO, ADK, LMAN1, THSD4, DNAJC11, AGK, ST14, MYADM, EPS15L1, GDI1, TMOD3, DLAT, ACTR3, VKORC1L1, PTK2, PSME1, ANXA7, LEMD2, ASAH1, SLC25A24, AP1G1, EIF2S1, STAM2, GYG1, RAB2A, BZW1, EPB41L2, COL8A1, MAPK1, HNRNPD, MAGT1, MOB1B, SUN2, UGP2, ABAT, MTX2, ACYP1, LGALS3BP, MARCKS, DNAJA2, SERPINB6, PSMD13, NME3, PRDX6, NHERF1, VDAC3, MTHFD1, NPEPPS, GIT1, ACAA2, GLIPR1, ALG2, LAMTOR1, ZDHHC20, CCT6A, VAMP3, PDCD6, PFDN5, DYNLRB1, DHX9, ASPH, TRAPPC3, PGRMC1, PSMD1, JUP, TMED7, TNC, PTGS2, EGFR, ALDH18A1, PGRMC2, SLC44A1, PSMA2, GRN, HSD17B12, RPLP0, F5, TFRC, ADAM10, U2AF2

Column: 41598_2026_64286_MOESM1_ESM.xlsx-MCF7-Unnamed_2
Genes (1491): ERGIC1, IMPDH2, RHOD, PDLIM1, NDUFB9, ATP1A2, STT3A, TOMM5, PIEZO1, FARP1, PVR, GABARAPL2, PRPSAP2, PRDX2, TAP2, APOM, CNPY3, CLTB, CD46, MYL12B, AHCY, GNG7, GFRA1, LSS, NDUFC2, TPR, DNAJA2, PAFAH1B2, SMPD4, ATIC, SAMM50, MARCKS, HSP90AB1, RP2, DNM2, CDC42, LRRC8E, TMEM205, APP, ANXA2, GYG1, FARSA, YES1, ANXA7, SLC2A1, ACTN3, GAA, TNIK, RPS16, EFHD2, CD151, ATP6V0D1, DPP3, G6PD, NOMO1, MANF, GDPD3, MT-ATP6, KPNB1, PLXNA1, TMED4, LDHB, AP1G1, LLGL2, NDUFV2, CAND1, CNNM3, NIBAN1, MRPS9, RACK1, TECR, MTOR, EIF2S1, LAMA5, CKMT1A, ANXA1, XRCC6, COPG1, DHRS7, SFXN3, ATP6V1G1, SLC1A4, ITGA5, UGGT1, VBP1, CIB1, RAB3D, ECI1, HLA-A, VAMP7, TGFBR2, CRABP2, SLC16A3, IQGAP1, DDX19B, NDUFB4, BID, YWHAZ, HLA-C, ETF1, RETSAT, H2AC11, HACD3, LETM1, DDX3X, PRXL2A, ALDH5A1, KARS1, APOO, F2, SELENBP1, STIP1, DCTN2, LYPD3, VDAC2, UBA1, CEACAM6, OLA1, STX4, RAB2A, MTPAP, SLC17A5, SLC39A6, AIMP1, ENO2, PGM1, IGSF8, PSMD4, HSDL1, ARPC1B, FKBP9, SND1, PSMD7, NUCB2, SLC7A5, RAN, AFG3L2, PSMC1, ITGB1, YWHAQ, ANXA11, NCSTN, FLOT2, MYL6, TPM3, ATP5F1D, HCK, H2AZ1, PDHX, CAV2, IGF2R, RPL4, STEAP3, HSP90B1, EMC2, SPPL2A, APOD, APOE, TXNDC17, EEF1A2, SSR4, CHMP4B, AFP, ALB, EHD2, F11R, KCTD12, EIF4B, COL5A1, TMSB4X, APOH, BAG3, ACTR2, TARS1, UQCRC2, SERPINB6, MAN2A1, HYOU1, DNAJB1, PIGU, CHMP4A, GRB2, CAD, PRDX1, DHCR24, RPS5, RAB21, NUP210, ENG, EPS15L1, PRKCSH, NPC2, PSMC5, C4A, ATP6V0A1, ERO1A, PNP, HSPA1L, CCT5, NDUFA12, ALDH18A1, SNRPD3, GOLM1, PLXND1, VKORC1L1, ACLY, PPP3CA, TPI1, AKR1C3, GIT1, CCN1, IGSF3, ERMP1, PSMD2, ITGB4, PGAM1, WBP2, GTPBP4, SLC75A1, CELSR1, DDB1, MYO1B, PEBP1, P4HB, HNRNPR, ESYT2, RAP1B, IDH3A, TMEM43, TOR1AIP1, LEMD3, AHNAK, IGF1R, MPDU1, OXSR1, PSMA3, GNG5, PAK2, UROD, ECE1, NDUFA13, ADSS2, TMX1, PTCD3, PPP1CB, CAPN1, BLVRB, PSMA4, STC2, PTPRA, CLTC, ELOB, PACSIN3, UQCR10, CMTM4, PDK3, PLXNB2, RAB23, EPCAM, NANS, DYNLRB1, EIF3L, DDX5, ERP44, ALDH6A1, MYADM, BCAM, DPM1, RABAC1, PDCD6, TMEM33, RANGAP1, SFXN1, HARS1, UBE2K, NDUFV1, ADGRG1, LIN7C, TNC, ERH, DAD1, MRPL13, TMEM94, ARPC1A, F10, DDOST, ASAH1, PSMD14, CYB5A, S100A13, UQCRFS1, PLSCR1, GLRX, NAP1L1, DDAH1, DECR1, IMMT, SFN, GDI2, GMFB, SNTB2, CSNK2A1, NME2, SDC4, CACYBP, NONO, CSTB, CAPZB, SLC6A14, SACM1L, PITRM1, GNAS, TXNRD1, TSN, STIM1, ERLIN2, PDCD6IP, CCDC47, CHMP2A, CDH1, ATP5F1C, NUTF2, RER1, SQSTM1, NUDT5, PSMA2, ATP5F1A, HDHD5, ABHD12, TFAM, TPD52, RPS6, YWHAH, SGPL1, NDUFA8, MYH10, RPL22, TWF1, EIF3A, BAIAP2, GFPT1, CCT4, NDUFA5, ENDOD1, S100A11, TPBG, SLC29A1, GPRC5A, MOGS, OGDH, DYNC1I2, PLSCR3, MAGT1, GLMN, PITPNB, ALDH16A1, TMEM160, TSPAN6, GLRX5, DPYSL2, SYNGR2, CKB, PTK7, PPP2CA, AKR7A2, SLC25A24, ASS1, SULT1A1, AP1B1, SLC44A2, DNAH9, GOLGA7, NRP1, GC, DNAJC9, DERL1, RPL13A, CEMIP2, MRPS5, UBE2N, EZR, RAB35, SERPINA1, MFGE8, RPS14, ADAM15, VAPA, PGLS, DUT, COPS4, S100A14, MESD, RAP2C, GRSF1, CCDC90B, GLG1, CHMP2B, ATP5PB, LTF, LACTB, SMPDL3B, AGK, LMNA, HSPB1, PRC1, ATP5ME, GNA13, DLD, CD47, PREX1, FBLN1, ALDH9A1, ADGRE5, LRPPRC, TM9SF1, ATP1A1, LIN7B, PAFAH1B1, DNAJC11, EIF3E, BRI3BP, RPS4X, RAB5B, RSU1, PSME3, RPL18A, PSME1, NDUFB11, PMPCB, SEC61A1, COPA, ACTN1, NPEPPS, EHD1, MTHFD1L, ARL1, ADAM9, FKBP3, PYGL, IDH1, VASP, TFF1, ATP1B1, SERINC1, RPS11, DNAJC3, ARHGDIA, AKR1B1, HK1, RAB8A, ARF6, ELAPOR1, ANO6, TRAPPC3, GNPDA1, SETSIP, ITGA6, GPC1, GART, SEPTIN2, LPCAT2, TIMP3, RPS25, MRPS23, HSPA9, RALB, CLEC3B, H4C1, COX6B1, PFKP, OCLN, RAP2B, ASNS, COPZ1, SYPL1, TFG, SEPTIN7, STXBP3, C3, SPAG9, PLBD2, MBOAT7, COPB2, MTDH, PODXL, DLG1, ITGA2, AHSG, GSR, TUBA1A, PGP, TSPAN15, DNASE1L1, ST13, ABCD3, MYH14, S100A8, ARPC5L, GDI1, GET3, EIF2B5, ACAT2, TALDO1, MYO1D, PSMD12, MRPS34, MYO6, NDRG3, ILF2, PDIA3, PAFAH1B3, FN1, OCIAD2, ABCG2, ALDH2, MRPS7, PLP2, PI4K2A, HNRNPA1, MDH2, RPLP1, HMGCL, MAPK1, UGP2, GBE1, TMED10, EIF2S3, SARS1, SLC12A2, LAMP2, PCMT1, HSPA1B, HSD17B4, FH, PPP1CC, AP2M1, GNG10, MCCC1, SKP1, MCCC2, SLC16A2, SLC19A1, RAB25, SCAMP2, HNRNPA0, ADK, GSTO1, DIAPH1, CSNK2B, MAP1LC3B2, MYH9, PPP3R1, VAMP3, CALR, SCP2, YWHAG, ACSL3, BANF1, MRPL10, RDX, EPHA2, PSMD13, DDX17, ADRM1, RHOC, NDRG1, HEXA, BROX, TOR1A, SRPRB, ALG2, HLA-DRB5, CSRP1, MLEC, UGDH, STAM, SDHA, ITGA1, IVD, MYG1, RAD23B, CAB39, HIBADH, TIMM44, CARS1, GRPEL1, YWHAE, ATP5F1B, LGALS3BP, NME1, VTI1B, PGRMC2, NIBAN2, PCBP2, NUCB1, SLC38A1, TRAP1, KRAS, MRPL28, HADH, PRPS1L1, ESYT1, TOMM40, UQCRC1, LGALS3, CSE1L, AP2B1, TOR1AIP2, SUPT16H, DCXR, NPTN, BLVRA, EEF1E1, DPM3, S100A16, GPC6, LRRC8A, ATAD3A, CYB561, MUC5AC, ACAD9, GARS1, CAPS, FASN, SH3BGRL3, IDI1, SPCS2, STK26, ERBB2, VAPB, ITGB5, CEACAM5, DSTN, CASK, GNB2, STT3B, RAB6A, CAV1, ALDH3A2, FKBP2, PLEC, ALDH7A1, ATP5MF, GLRX3, NDUFA7, TMEM109, CAP1, CLDN3, PABPC1, PHB1, ATP6AP2, CPT1A, ABCC5, S100A6, SLC12A9, STOML2, NAMPT, PICALM, COX6C, NPM1, FOLR1, LOXL2, CNP, HSD17B10, TM9SF3, CKAP4, KIF4B, ISOC1, TPM1, ADH5, CORO1C, KPNA2, APOB, SLC39A14, NDUFS6, CLIC1, ATP2A2, COX5B, HNRNPD, TNPO1, ERBIN, PFDN6, ARCN1, TSPAN13, EIF3M, PDP1, PSMD11, PSMB5, TSG101, GLOD4, HTATIP2, TCP1, ANXA3, TAX1BP3, CAPG, SUCLG1, SPINT2, HSPD1, GNG12, PLOD1, JUP, H3C1, PARK7, SLC5A3, MAL2, SCARB1, SPTBN1, SDCBP, RPL31, TUBA4A, EIF3I, FUCA2, IST1, DIP2B, H2BC12, TNIP1, ACTR3, CHMP1A, SORD, XRCC5, ARPC2, TAGLN2, HNRNPH3, LONP1, CFL2, ITIH2, VPS29, FKBP1A, LMAN2, SERPINF1, PSMD1, NCKAP1, ARRDC1, ERGIC3, GNB1, PYGB, TMEM63A, PRMT5, HGS, PSEN1, CPT2, CTSD, EIF4A1, VDAC3, VDAC1, FAF2, ARPC4, GNB4, GALNT3, TM9SF2, PIP, SLC25A13, COX4I1, HSP90AA1, PEX14, FKBP4, PPIA, MTX2, SLC35B2, TUFM, GNAI3, ACAA1, ATP9A, TSPAN14, H1-4, TPM4, ACOX3, ITGB6, COX5A, RTCB, TAPBP, MTHFD1, ERG28, CERS2, BSG, EIF3K, AHCYL1, ATP5PD, PDCD10, CTSA, P2RX4, OS9, ITGAV, NARS1, ACAA2, HNRNPH1, HADHB, AGPS, MAT2B, GGCT, COXFA4L3, POTEI, AGR2, ACTN4, MVP, GCN1, MRPL49, ARF3, EEF1D, GAPDH, TPD52L2, EIF5, RPS18, APRT, GNAQ, AGRN, PTPA, ENTPD2, CS, TOMM6, RPS10, IPO5, EBP, CA12, MAGED2, PPIF, SEMA3C, UQCRH, ERP29, NUCLEOLIN, NDUFS1, HNRNPC, THSD4, SLC39A10, DDX39B, FUT8, EEF1A1, SAR1A, CD276, PPIC, POR, HSPA5, DLAT, RPL12, CHMP3, CPNE3, VPS35, DCD, NCLN, STARD10, PIGT, TMEM87A, VIM, NDUFS3, RAB8B, CHP1, LAMTOR5, SLC7A2, RAB34, SORT1, CAPZA1, SLC26A2, LAMC1, RPL23, CLU, MDH1, ARL6IP5, SUCLA2, PPP1CA, FBP1, MARCKSL1, RPL10A, YARS1, PGK1, RAB13, GLO1, HACL2, LRRC59, MYDGF, TUBB4B, SFXN2, ANXA4, MBLAC2, PBXIP1, PSMD3, SMS, PTGES, SUB1, SLC7A1, ATP2A3, MYOF, IDH3G, PLG, SLC44A1, AP2A1, NDUFA6, APEH, CD59, SLC7A6, ATP2B4, EPHB4, SCAMP3, PTPRF, NCAM2, AK3, A2M, RPL11, LCP1, SDC1, RMND1, TUBB6, AK4, CELSR2, PIGS, UFM1, DPP7, RPL6, RHOT2, CCT8, FTL, CTNND1, PTPRJ, ATP5PO, SPTAN1, RHOA, FAM3C, EEF2, FBP2, MME, CDK1, GALK1, ANXA5, DSG1, MAPRE1, LMAN1, COPS3, GLUD1, SRSF1, SLC25A5, WARS1, EHD4, SLC6A6, MAN2B1, SERPINC1, PTGFRN, ATP6V1B2, H2BC11, MTCH2, PDIA6, ATP2B1, PEF1, TBCA, PPIB, SOD2, RACGAP1, KIF14, CYRIB, FLNA, ANXA6, PPP2R1A, DHCR7, SEC11A, HMGCS2, PSMA1, PAICS, RPSA, PSMB6, ATP8A2, SLC35F6, CRTAP, HSPE1, OAT, FIS1, PRKDC, PSMB7, SLC5A6, RPS7, S100A10, TIMM8A, ATP6V1B1, GNAI2, SRI, NECTIN2, ECHS1, BRK1, RAB11B, SERPINH1, ERLIN1, RPS3, SNRPB, MRPL12, UBL3, VCL, TMED2, EIF4G1, SERPINE1, TGOLN2, EEF1G, DNAJB6, HSPA8, DNAJC5, HEBP2, EPRS1, GRN, ZDHHC5, CLTA, PIP4P1, CD58, LPCAT1, MOB1B, RPS8, ENPP1, DEFA1, LAMB1, PDIA4, CTNNA1, RTN4, PRMT1, TWF2, COMMD10, GPD2, NOTCH2, WDR77, GBA1, PC, MRPS31, CANX, CNNM4, ALDOA, PTK2, FLNB, RPL13, RAB1B, PFN1, TUBB, PSAT1, UBE2L3, DDAH2, LAMP1, CNDP2, TMED1, ABCC1, BAX, CYB5B, PGRMC1, SRP68, DBN1, DYNC1H1, KIF5B, NNT, FLNC, TIMM50, SEPTIN9, SIGMAR1, HINT1, MPP7, MSN, HNRNPU, EEF1B2, FSCN1, DYNC1LI1, GOT1, EIF3B, VPS4B, CFL1, RPL15, PRDX5, ETHE1, COLGALT1, RAC2, OPA1, HM13, RPLP0, PSMA6, ECH1, CHMP1B, SCRIB, PSMB1, STX3, MASP1, NT5E, HNRNPM, ATP5MG, LAMB2, BCAP31, RPS13, HLA-DRA, TMED9, CCT7, PEX11B, WDR1, DBI, DKK1, SCAMP4, ALDOC, HPCAL1, DIABLO, TM9SF4, RPL19, CD63, FAM234A, PDHA1, ETFA, BLMH, PSMC6, ACTB, TMEM63B, NDUFB10, B2M, PSMB3, ICAM1, MRPS27, NUP155, PCK2, RAB31, SH3BGRL, RPS19, GALNT7, RAC1, PSME2, SUN2, HBD, PSMD6, SEC22B, SEL1L, ADAM10, HNRNPK, DCTN1, RPS3A, RAB5A, PRKAR2A, HABP2, SNAP23, COX7A2, TMEM106B, NME3, RPL27A, EXOSC4, PDLIM5, HK2, SSBP1, PSAP, RPN2, MPZL1, DARS2, CLDN4, TKT, GSN, ATP1B3, DSG2, CIT, LRRC1, VTA1, EPHB3, ZMPSTE24, QSOX1, COX20, RPL35A, LSR, LGALS1, APMAP, PLOD2, ACOX1, TMOD3, HNRNPA2B1, RPS9, RHOG, CXADR, SLC25A1, EIF5A, PPA1, CYFIP1, PCYOX1, RPL14, COTL1, TXN, FTH1, ATP8B1, SLC25A11, LMNB2, CD9, COL18A1, NHERF1, CALML5, SACK1H, SEC23A, IARS1, RAB5C, FLOT1, EMD, GANAB, PSMC2, CD55, PSMA7, CLDND1, SLC25A4, GALNS, EMB, AP1M1, RPN1, NPC1, RPL27, ACTG1, COPS5, F5, PKM, PHGDH, S100P, TRAM1, UQCRB, APLP2, TUBB8, SEPTIN11, PSMD8, YWHAB, CD81, RUVBL1, DDT, SLC30A1, TUBA8, HRNR, PIGK, MYO1C, RPS20, TLN1, BZW1, SLC1A5, RALA, MRPL50, TIMM9, NRAS, ELOVL1, PSMB4, TMED7, PLOD3, BST2, NDUFS5, RPS17, SPCS3, PSMB8, SCARB2, ARF5, RPLP2, PRDX3, CPNE1, CAPN2, ALCAM, SERPINA3, MUC5B, GM2A, RALY, INSR, NSDHL, TMTC3, STRAP, FABP5, SHMT2, TRPM4, ACO2, SCRN1, TFRC, M6PR, GLB1, GPI, KLRG2, DHRS4, TOMM22, ERAP1, NCEH1, RAB22A, PRKCA, H2AX, MRPL15, SLC25A10, VCP, DLST, UBE2V1, AGR3, CCT2, SF3B3, SUCLG2, MICOS10, ABCB6, SSR1, RPL23A, ARL8B, CDC37, PHB2, GGT1, GALNT2, U2AF2, CALM3, PSMA5, NDUFS2, CCT6A, TMED5, BASP1, RRAS, MANBA, COPB1, LAP3, RRAS2, PSMC3, RPL18, PA2G4, NDUFB3, RPS2, HNRNPF, LDHA, RPL9, CAPNS1, PCBP1, NDUFB1, RPL10, TPP2, DCTN3, CYB5R3, NACA, GSTK1, EMC7, CORO1B, PSMB2, RAB27B, THEM6, ZDHHC20, DNAJC13, CDC50B, HEBP1, RHOB, GSS, ACADVL, GSTM3, LNPEP, RPS26, ENOPH1, ENO1, PYCR2, MARS1, SLC12A7, CD44, SYNCRIP, NAPA, CNPY2, SRC, IARS2, SLC38A2, COPE, GUSB, DHX9, ARF4, RAB18, RAB10, CALB2, ETFB, RPS12, ATP6AP1, ATP6V1A, PRSS23, MUC1, CAT, SQOR, RPL32, LASP1, MACROH2A1, IDH2, CA2, SOD1, PEPD, GSTP1, CCT3, PRDX4, GNPNAT1, SOAT1, GCA, YBX1, RBM14, SLC6A9, PALS2, CDC50A, CLPTM1, RAP1A, ACYP1, TRIM25, VAMP8, THBS1, RNH1, GNS, IMPDH1, CALU, PFDN2, TMEM165, NQO1, SLC3A2, NUP93, USP5, PROM2, RARS1, DNAJA1, MT-CO2, HADHA, ARPC3, LAMTOR1, EMC1, SDHB, RPL7A, RPL8, COPS8, CLIC4, MAT2A, CYB5R1, PFKL, TXNDC5, RNASET2, IGSF1, TSFM, DSP, XPNPEP1, GNA11, DARS1, AIFM1, RCN2, CTNNB1, GNAI1, STOM, EPB41L2, AARS1, CD74, STX8, HPRT1, PLCB3, ITFG1, DNAJB11, SLC25A6, PSMD5, RTN3, FDPS, SLC25A3, STMN1, YKT6, LIN7A, PRDX6, ABCC3, LEMD2, OTUB1, SURF4, STAM2, PZP, RPL3, ABAT, RPL24, CBR1, IPO7, ABI1, PSMB9, ACTC1, HEXB, KIF23, SLC9A1, ARPC5, PACSIN2, CD82, SPTLC2, MPZL2, PRKACA, PPA2, RPL30, ALG8, CHMP5, RAB14, TACSTD2, ATP5PF, CAPZA2, RAB7A, HSPA4, FERMT2, ATL3, NSF, EPHX1, C1QBP, VANGL1, PTBP1, DNPEP, RDH11, L1CAM, VAT1, SPTLC1, EIF3CL, CPD, CISD2, PGD, ITGA3, PFDN5, RUVBL2, RPS27A, CPPED1, H3-7, ANP32A, STX7, RPL7, GOT2, PDHB
